Source: Rummagene, which extracts columns of genes from supplementary tables. Genes are given as human symbols even where the study used another organism, and not in the table's order.

Genes (49): APH1A, ASXL1, BAP1, BCOR, BRIP1, CARD11, CCT6B, CDC73, CDKN2B, CKS1B, CTNNA1, DNMT3A, EGFR, ERBB3, FAF1, FANCL, FGF23, FHIT, FOXO3, GNA11, GTSE1, H2AC6, H3C2, IGF1R, INPP5D, JARID2, KDR, LEF1, MAP2K2, MDM2, MITF, MTOR, NCSTN, NOTCH2, NUP93, PBRM1, PDGFRB, PLCG2, PTEN, RAF1, RNF43, SDHD, SMARCA1, SOCS3, STAT3, TAF1, TRAF2, U2AF1, XPO1
Column: 41408_2023_876_MOESM1_ESM.docx-0-ABL1
Caption: suspected myeloid neoplasm and at least one mutation identified by FoundationOne®Heme testing between January **1**  Supplementary Material

Genes (50): AR, ATM, BARD1, BCORL1, BRSK1, CBFB, CD22, CDH1, CDKN2C, CPS1, CTNNB1, DOT1L, ELP2, ERBB4, FAS, FGF3, FLCN, FOXP1, GNA12, H2AC11, HDAC1, HNF1A, IKBKE, IRF1, JUN, KEAP1, LRP1B, MAP2K4, MDM4, MKI67, MUTYH, NF1, NPM1, NUP98, PC, PDK1, POT1, PTPN11, RARA, ROS1, SERP2, SMARCA4, SOX10, STAT4, TBL1XR1, TENT5C, TNFAIP3, TRAF3, U2AF2, YY1AP1
Column: 41408_2023_876_MOESM1_ESM.docx-0-ACTB
Caption: suspected myeloid neoplasm and at least one mutation identified by FoundationOne®Heme testing between January **1**  Supplementary Material

Genes (50): ARAF, ATRX, BCL10, BIRC3, BTG2, CBL, CD274, CDK12, CEBPA, CREBBP, CUX1, DTX1, EP300, ERG, FANCA, FBXO11, FGF4, FLT1, FRS2, GNA13, H2AC16, HDAC4, HRAS, IKZF1, IRF4, KAT6A, KIT, LRRK2, MAP3K1, MED12, MLH1, MYC, NF2, NRAS, P2RY8, PCBP1, PHF6, PPP2R1A, PTPN2, RASGEF1A, RPTOR, SETBP1, SMARCB1, SOX2, STAT5A, TCF3, TNFRSF11A, TRAF5, VHL, ZMYM3
Column: 41408_2023_876_MOESM1_ESM.docx-0-AKT1
Caption: suspected myeloid neoplasm and at least one mutation identified by FoundationOne®Heme testing between January **1**  Supplementary Material

Genes (50): ARFRP1, AURKA, BCL11B, BLM, BTK, CCND1, CD36, CDK4, CHD2, CRKL, CXCR4, DUSP2, EPHA3, ESR1, FANCC, FBXO31, FGF6, FLT3, GADD45B, GNAQ, H2AC17, HDAC7, HSP90AA1, IKZF2, IRF8, KDM2B, KLHL6, MAF, MAP3K14, MEF2B, MPL, MYCL, NFE2L2, NSD1, PAG1, PCLO, PIK3CA, PRDM1, PTPN6, RB1, RUNX1, SETD2, SMC1A, SPEN, STAT5B, TCL1A, TNFRSF14, TSC1, WDR90, ZNF217
Column: 41408_2023_876_MOESM1_ESM.docx-0-AKT2
Caption: suspected myeloid neoplasm and at least one mutation identified by FoundationOne®Heme testing between January **1**  Supplementary Material

Genes (49): ARHGAP26, AURKB, BCL2, BRAF, BTLA, CCND2, CD58, CDK6, CHEK1, CILK1, CRLF2, DAXX, DUSP9, EPHA5, ETS1, FANCD2, FBXW7, FGFR1, FLT4, GATA1, GNAS, HGF, IKZF3, IRS2, KDM4C, KMT2A, MAFB, MAP3K6, MEF2C, MRE11, MYCN, NFKBIA, NSD2, NT5C2, PAK3, PDCD1, PIK3CG, PRKAR1A, PTPRO, RELN, S1PR2, SF3B1, SMC3, SPOP, STAT6, TET2, TNFRSF17, TSC2, ZNF24
Column: 41408_2023_876_MOESM1_ESM.docx-0-AKT3
Caption: suspected myeloid neoplasm and at least one mutation identified by FoundationOne®Heme testing between January **1**  Supplementary Material

Genes (50): ADGRA2, ARID1A, AXIN1, BCL2L2, BRCA1, CCN6, CCND3, CD70, CDK8, CHEK2, CSF1R, DDR2, EBF1, EMSY, EPHA7, ETV6, FANCE, FGF10, FGFR2, FLYWCH1, GATA2, H1-2, H2BC11, ID3, IL7R, JAK1, KDM5A, KMT2C, MAGED1, MAP3K7, MEN1, MSH2, MYD88, NKX2-1, NTRK1, PALB2, PDCD11, PIK3R1, PRKDC, RAD21, RET, SDHA, SGK1, SMO, SRC, STK11, TGFBR2, TOP1, TSHR, ZNF703
Column: 41408_2023_876_MOESM1_ESM.docx-0-ALK
Caption: suspected myeloid neoplasm and at least one mutation identified by FoundationOne®Heme testing between January **1**  Supplementary Material

Genes (50): ARID2, AXL, BCL6, BRCA2, CAD, CCNE1, CD79A, CDKN1B, CIC, CSF3R, DDX3X, ECT2L, EPHB1, EXOSC6, FANCF, FGF14, FGFR3, FOXL2, GATA3, GRIN2A, H1-3, H2BC12, IDH1, INHBA, JAK2, KDM5C, KMT2D, MALT1, MAPK1, MET, MSH3, MYO18A, NOD1, NTRK2, PASK, PDCD1LG2, PIK3R2, PRSS8, RAD50, RHOA, SDHB, SMAD2, SOCS1, SRSF2, SUFU, TLL2, TP53, TUSC3, WT1, ZRSR2
Column: 41408_2023_876_MOESM1_ESM.docx-0-AMER1
Caption: suspected myeloid neoplasm and at least one mutation identified by FoundationOne®Heme testing between January **1**  Supplementary Material

Genes (49): ASMTL, B2M, BCL7A, BRD4, CALR, CCNE1, CD79B, CDC50A, CDKN2A, CIITA, CTCF, DNM2, EED, ERBB2, EZH2, FANCG, FGF19, FGFR4, FOXO1, GID4, GSK3B, H1-4, H2BC17, IDH2, INPP4B, JAK3, KDM6A, KRAS, MAP2K1, MCL1, MIB1, MSH6, NCOR2, NOTCH1, NTRK3, PAX5, PDGFRA, PIM1, PTCH1, RAD51, RICTOR, SDHC, SMAD4, SOCS2, STAG2, SUZ12, TP63, TYK2, XBP1
Column: 41408_2023_876_MOESM1_ESM.docx-0-APC
Caption: suspected myeloid neoplasm and at least one mutation identified by FoundationOne®Heme testing between January **1**  Supplementary Material

Genes (33): AFDN, ARHGEF12, BCL11A, BCR, CBL, CEP43, CHN1, CREB3L1, DDX6, EML4, ETV4, FOXP1, HEY1, HOXA3, IGH, JAK1, LASP1, MALT1, MYC, NF2, NTRK2, PAFAH1B2, PDE4DIP, PLAG1, PTCH1, RET, RUNX2, SNX29, SYK, TET1, TNFRSF11A, TYK2, ZNF521
Column: 41408_2023_876_MOESM1_ESM.docx-2-ABI1
Caption: suspected myeloid neoplasm and at least one mutation identified by FoundationOne®Heme testing between January **1**  Supplementary Material

Genes (31): ARID1A, BCL11B, BIRC3, CCND1, CIC, CREB3L2, DEK, EP300, ETV5, FGFR2, FSTL3, HIP1, HOXA9, IGK, JAK2, LCP1, MLLT6, MYH11, NFKB2, NTRK3, PAX3, PDGFB, PML, PTK7, RHOH, SEC31A, SRSF3, TAF15, TFE3, TOP1, USP6
Column: 41408_2023_876_MOESM1_ESM.docx-2-ABL1
Caption: suspected myeloid neoplasm and at least one mutation identified by FoundationOne®Heme testing between January **1**  Supplementary Material

Genes (31): ARNT, BCL2, BRAF, CCND2, CIITA, CREBBP, DUSP22, EPOR, ETV6, FGFR3, FUS, HOXC11, IGL, JAK3, LMO1, MECOM, MN1, MYH9, NIN, NSD2, NUMA1, PAX5, PDGFRA, POU2AF1, RABEP1, RNF213, SEPTIN5, SS18, TAL1, TFG, TP63
Column: 41408_2023_876_MOESM1_ESM.docx-2-ABL2
Caption: suspected myeloid neoplasm and at least one mutation identified by FoundationOne®Heme testing between January **1**  Supplementary Material

Genes (32): ASXL1, BCL3, BTG1, CCND3, CLP1, CRLF2, EGFR, EPS15, EWSR1, FLI1, GAS7, HLF, HOXC13, IKZF1, JAZF1, LMO2, MNX1, MRTFA, NACA, NOTCH1, NSD3, NUP214, PAX7, PDGFRB, PPP1CB, RAF1, ROS1, SEPTIN6, SSX1, TAL2, TFPT, TPM3
Column: 41408_2023_876_MOESM1_ESM.docx-2-ACSL6
Caption: suspected myeloid neoplasm and at least one mutation identified by FoundationOne®Heme testing between January **1**  Supplementary Material

Genes (31): ATF1, BCL6, CAMTA1, CD274, CLTC, CSF1, EIF4A2, ERBB2, FCGR2B, FNBP1, GLI1, HMGA1, HOXD11, IL21R, KAT6A, LPP, MLF1, MSI2, NPM1, NUP98, PBX1, PER1, PRDM1, RALGDS, RPL22, SEPTIN9, SSX2, TBL1XR1, TFRC, TPM4, YPEL5
Column: 41408_2023_876_MOESM1_ESM.docx-2-AFF1
Caption: suspected myeloid neoplasm and at least one mutation identified by FoundationOne®Heme testing between January **1**  Supplementary Material

Genes (32): ATG5, BCL7A, CARS1, CDK6, CLTCL1, CTNNB1, ELF4, ERG, FCRL4, FOXO1, GMPS, HMGA2, HOXD13, IL3, KDSR, LYL1, MLLT1, MSN, NCOA2, NR4A3, NUTM2A, PCM1, PHF1, PRDM16, RAP1GDS1, RPN1, SET, SSX4, TCF3, TLX1, TRIM24, ZBTB16
Column: 41408_2023_876_MOESM1_ESM.docx-2-AFF4
Caption: suspected myeloid neoplasm and at least one mutation identified by FoundationOne®Heme testing between January **1**  Supplementary Material

Genes (32): ATIC, BCL9, CBFA2T3, CDX2, CNTRL, DDIT3, ELL, ETS1, FEV, FOXO3, GPHN, HOXA11, HSP90AA1, IRF4, KIF5B, MAF, MLLT10, MUC1, NDRG1, NSD1, OMD, PCSK7, PICALM, PRRX1, RARA, RUNX1, SH3GL1, STAT6, TCL1A, TLX3, TRIP11, ZMYM2
Column: 41408_2023_876_MOESM1_ESM.docx-2-ALK
Caption: suspected myeloid neoplasm and at least one mutation identified by FoundationOne®Heme testing between January **1**  Supplementary Material

Genes (31): BCL10, BCOR, CBFB, CHIC2, COL1A1, DDX10, ELN, ETV1, FGFR1, FOXO4, HERPUD1, HOXA13, HSP90AB1, ITK, KMT2A, MAFB, MLLT3, MYB, NF1, NTRK1, P2RY8, PDCD1LG2, PIM1, PSIP1, RBM15, RUNX1T1, SLC1A2, TEC, TMPRSS2, TTL, ZNF384
Column: 41408_2023_876_MOESM1_ESM.docx-2-ARHGAP26
Caption: suspected myeloid neoplasm and at least one mutation identified by FoundationOne®Heme testing between January **1**  Supplementary Material

Paper: PMC10293251
